Paper: PMC4473062
Source: Rummagene, which extracts columns of genes from supplementary tables. Genes are given as human symbols even where the study used another organism, and not in the table's order.

Column: datasheet_4.xlsx-Genes_for_IPA_upstream_regulat-upstream_regulators
Caption: Click here for additional data file
Genes (18): SOX11, NPC1, CEBPD, IL5, XBP1, IL27, RELA, CEBPB, IL4, SPI1, FOXO1, TNF, STAT3, CSF2, PAX5, APOE, IFNG, NFKB1

Column: datasheet_2.xlsx-HUMAN_fingerprints_minmax1_5x-cDC1
Caption: Click here for additional data file
Genes (53): ASB2, NAV1, KIAA1958, C1orf54, CCDC74B, CDCA7, CSRP1, ERICH5, OSBPL9, ADGRG6, KIF16B, PPM1H, CLNK, FAM135A, MTERF2, FARS2, GCSAM, OSBP2, DBN1, GPER1, CAMK2D, ZNF662, PTK2, CADM1, CCDC74A, NET1, BATF3, KATNA1, SNX3, ZNF711, PARP3, CYP2E1, ENOX1, NEGR1, HACD2, TMEM14A, FKBP1B, KCND3, FLT3, KIT, CPNE3, ENPP1, BEND5, LYRM4, IDO1, XCR1, MFSD2B, WDFY4, ACSL5, ST7, POLA2, TLR3, CD38

Column: datasheet_2.xlsx-HUMAN_fingerprints_minmax1_5x-cMo
Caption: Click here for additional data file
Genes (185): HACD4, SLC6A4, SSX2IP, TMEM167A, HSD17B3, HEMGN, GRAP2, CTTN, EHD3, PRKAR2B, RHD, SPARC, HEXIM2, ANO6, SH3BGRL2, PRUNE1, CFAP161, ABLIM3, PGRMC1, MLH3, ITGB3, CABP5, GNG11, ZEB2, HPSE, ARG2, RGS18, VEPH1, TUBB1, RAB27B, DNM3, CDC14B, RAB4A, CNST, TNFSF4, MCUR1, PDE5A, MAP3K7CL, FAM81B, H2BC12L, TMSB15A, SYTL4, SCFD2, CCR2, THBS1, GFI1B, SNN, PPBP, SLC46A2, TMEM40, PEAR1, MMRN1, SLC24A3, ALOX12, ARHGAP6, LY6G6F, NT5M, PLA2G12A, H4C8, SLC35D3, TMEM91, FSTL1, BEND2, KIF2A, H2AC11, PDE3A, GMPR, H2BC11, CLEC1B, CALD1, SYNM, CAVIN2, MTURN, LTBP1, PROSER2, LCN2, STON2, MEIS1, AKAP19, CLDN5, OLFM1, ACSBG1, MFAP3L, FBN2, TGFB1I1, EGF, RBPMS2, TREML1, LIMS1, CD226, TMEM185A, PCYT1B, HPN, NRGN, MMD, VIL1, NEXN, GRK5, NAT8, PCGF5, MMP1, BEX3, GET1, TDRP, C12orf76, H2AC8, SCN1B, RSU1, PCSK6, PRTFDC1, RPA1, SVIP, NRG1, OST4, MAX, FRMD3, TBXA2R, IGF2BP3, AP1S2, PF4, ESAM, SEC14L5, GUCY1B1, MEST, GP1BA, LIMS3, GP5, ENDOD1, RUFY1, GRB14, GP6, ITGB3BP, ASGR1, CLU, P2RY12, ENKUR, PARVB, SCGB1C1, NT5C3A, PTGS1, HGD, LGALS12, OXTR, H2BC9, ELOVL7, LEPR, LEFTY1, SLC22A16, RNF11, JAM3, ZNF367, TMEM158, PBX1, S1PR3, CTDSPL, BMP6, CLCN3, EIF2AK1, TLK1, ATP5F1E, GP1BB, ADAMTS5, MT-ND6, SMARCD3, TUBA4A, XK, GNAZ, MYLK, SELP, RHOBTB1, H2BC21, TPM1, WASF3, ZNF185, ACRBP, CMTM5, VCAN, H2BC12, FAXDC2, IRS1, ITGA2B, SNCA, GP9, SPX, VSTM1

Column: datasheet_2.xlsx-HUMAN_fingerprints_minmax1_5x-ncMo
Caption: Click here for additional data file
Genes (58): IRAK3, P2RX1, UBASH3B, ARRB1, BEGAIN, GCH1, MYO1G, PTP4A3, OAS2, HGF, TMPO, C9orf72, PLAGL2, CASP5, COTL1, SFTPD, YPEL2, CDKN1C, TAGLN, CALML4, VAMP5, ITLN1, SLC2A6, NOTCH2, LILRA5, ICAM4, KNDC1, MYOF, LST1, TNFRSF1B, HOXA1, S100Z, RRAS, PPM1N, FAM110A, CYP4F22, TESC, LILRB1, CUX1, LILRA3, CDC42EP4, ADGRE1, GPR20, TSPAN14, NAP1L1, SNAPC3, MTSS1, SPATA6, TCF7L2, ZNF703, ADD2, LILRA1, PPP1R17, ULK2, IL15, VPS53, SIGLEC10, TLE4

Column: datasheet_2.xlsx-HUMAN_fingerprints_minmax1_5x-cDC
Caption: Click here for additional data file
Genes (8): SPECC1, IFT20, CST3, HTR7, FBLN2, ASPHD2, CYP2E1, PPA1

Column: datasheet_2.xlsx-HUMAN_fingerprints_minmax1_5x-cDC_vs_Mo_MP_MoDC
Caption: Click here for additional data file
Genes (75): ITGB7, ANKRD65, WDR41, CRIP3, ZNF487, TOP1MT, IL18R1, IGFBP7, C1QBP, RUFY3, FLT3, FBLN2, SPNS3, HLA-DOB, PM20D2, ZNF789, NFATC2, TSPOAP1, ZNF512B, SNRPA, FKBP14, ASPHD2, ADAM28, SLC4A3, TENT5C, NEK3, HOXA9, ZBTB10, AFF3, GMDS, AUTS2, SKP2, GRIP1, EZH2, LYRM4, BEND6, SLC38A1, SRSF8, RAB39B, MAGEF1, IDO2, PCNX2, OFD1, RAVER2, DEPTOR, HDAC9, IMPA2, SUB1, BEND5, N4BP2, CYP2E1, UVRAG, DUSP2, SPECC1, ITM2C, PPA1, RPL37, CST3, NEGR1, OXCT1, ZEB1, ARL5A, FBL, PAFAH1B3, NREP, IFT20, HTR7, KIT, TXNDC16, CCNB1IP1, HLA-DPA1, MAP4K1, MCOLN2, ADGRG6, ADGRA3

Column: datasheet_2.xlsx-HUMAN_fingerprints_minmax1_5x-cDC_vs_Mo_MP
Caption: Click here for additional data file
Genes (134): MCOLN2, KCNK6, RPL37, CYP2E1, MAP4K1, ZNF256, SLC4A3, FBLN2, GNG7, CST3, LYRM4, HTR7, SSR1, IMPDH2, RUFY3, PHF10, NDRG2, POLD2, AFF3, CD72, UVRAG, SPNS3, CRIP3, AP1G2, GRIP1, SINHCAF, ACAP1, TMEM109, OFD1, SLC38A1, APEX1, PPA1, DEPTOR, ITM2C, PCNX2, TSPOAP1, CTNNBIP1, GMDS, PDXP, ETV3, NREP, EIF2D, TM7SF2, HLA-DOB, HACD2, TRAF4, AUTS2, KIT, DCANP1, NDUFV1, ACSF2, ARL5A, PON2, SPECC1, TRIT1, MRPL9, CNN2, IGFBP7, CIITA, HLA-DPA1, IDO2, ADGRA3, BZW2, NEGR1, SUB1, GPR160, IMPA2, SNRPA, SKP2, MYCL, RAB39B, ZNF487, TIFAB, SCN9A, SPINT2, SH3BP1, PM20D2, REPIN1, N4BP2, PARM1, BIN1, HOXA9, WDR41, ZNF512B, BEND5, FKBP14, DPH5, SRSF8, TXNDC16, ADGRG6, NAV1, IL18R1, ITGB7, PDCD2L, CHD1L, TENT5C, CCNB1IP1, ARL4C, BEND6, PAFAH1B3, FBL, ZBTB46, CSNK1E, KLHL22, EZH2, ASPHD2, ZEB1, ADAM28, FLT3, CDH1, PLEKHA5, ZNF789, MVB12B, P2RY14, P3H2, CLIC2, IFT20, SMDT1, HDAC9, NFATC2, TYK2, UNC119B, RAVER2, VARS1, UBFD1, NEK3, ZBTB10, ANKRD65, TOP1MT, DUSP2, OXCT1, NET1, MAGEF1, C1QBP

Column: datasheet_2.xlsx-HUMAN_fingerprints_minmax1_5x-B_cell
Caption: Click here for additional data file
Genes (80): KLHL14, SCN3A, PTPRK, PRICKLE1, CCDC32, DEFA4, ABCB4, FCRL5, STAP1, PAX5, RASSF6, SP140, TPD52, SLC6A16, SYBU, COL4A3, ZCCHC7, OSBPL10, ANKRD36, BLK, TNFRSF17, RAB30, ZBTB32, CD79B, RALGPS2, LCN10, MS4A1, MICAL3, SLC15A2, EAF2, CNR1, EML6, GEN1, SWAP70, CNTNAP2, CSGALNACT1, MACROD2, DOK7, LCN6, FCRL2, HIP1R, PEG10, EBF1, POU2AF1, FCRL1, CD79A, SLC38A11, AIM2, MEF2C, FCRLA, NT5E, ANKRD36B, TMED8, CD72, LOC102724971, TEX9, PLPP5, CR2, CXCR5, VPREB3, BEND4, CD19, IGLL5, CD22, QRSL1, METTL8, BANK1, SNX25, COL4A4, BTNL9, IFT57, IL7, CPNE5, TTN, MBD4, PCDH9, P2RX5, PKIG, SGCE, ZNF439

Column: datasheet_2.xlsx-HUMAN_fingerprints_minmax1_5x-MoDC
Caption: Click here for additional data file
Genes (46): CRH, HOMER2, HYCC1, ERI1, HSD11B1, CTSC, ADAMTSL4, CISH, RAMP1, SOCS1, CCL26, FCER2, FCGR2B, HRH1, CD209, PPFIBP2, SLC27A3, FOXQ1, APOL4, CCL13, CREBL2, CTNNAL1, CH25H, ALOX15, PFKP, RRP1B, POLD1, MAP1S, CD1B, CCL17, MAOA, SLC2A14, FCGR2C, PDGFC, INTS3, WNT5A, CD200R1, ACE, CLEC4G, C1orf122, SLC25A48, SULF2, SLC2A3, PALLD, SYT17, BCL6

Column: datasheet_2.xlsx-HUMAN_fingerprints_minmax1_5x-Mo_MP_MoDC_vs_cDC
Caption: Click here for additional data file
Genes (48): HCAR3, KNSTRN, LAIR1, C5AR1, GPR137B, MAFB, SLFN11, LAMP2, CYP1B1, DOK3, KCNJ2, CR1, SLC31A2, GIMAP4, CARD6, CTSB, RAB10, MS4A7, FBXO8, TMTC1, CITED2, NPL, SNX24, SOWAHC, SASH1, GLUL, NPC1, AQP9, GNS, LAMP1, HCAR2, KLHL9, ABCC3, ATP6V1B2, SCARB2, GIMAP5, DUSP6, RNASEL, ZNF438, CKAP4, HMOX1, CCPG1, TMEM106B, TLR4, CTSL, C3AR1, APH1B, GTF2E1

Column: datasheet_2.xlsx-HUMAN_fingerprints_minmax1_5x-Mo_MP_vs_cDC
Caption: Click here for additional data file
Genes (72): MS4A7, TMTC1, FBXO8, ATP6V1B2, OSTM1, GBP2, LAIR1, LAMP2, SASH1, IFIT3, AQP9, C3AR1, CYP1B1, SCARB2, LAMP1, C5AR1, CITED2, RASA1, KLHL9, GIMAP5, SLC31A2, RNASEL, CTSL, ASAH1, CCPG1, CTSS, AZI2, GIMAP4, NPL, ELL2, ACSL1, SLC22A15, CTSD, NPC1, CLIP4, SNX24, KNSTRN, SLC11A1, PSAP, GTF2E1, TCF7L2, KIAA0232, RAB10, SOWAHC, SLFN11, GNS, HMOX1, CYBB, CR1, GLUL, TRIQK, OAS1, CARD6, TLR4, HCAR2, DMXL2, CKAP4, MAFB, TMEM106B, ZNF438, DUSP6, RBM43, HCAR3, CTSB, HAL, DOK3, OBI1, GPR137B, ABCC3, GIMAP8, KCNJ2, APH1B

Column: datasheet_2.xlsx-HUMAN_fingerprints_minmax1_5x-pDC
Caption: Click here for additional data file
Genes (208): SEC61A2, SLITRK5, ATP13A2, FAM221B, STAMBPL1, TMEM268, BEND6, PLAC8, SLC32A1, SMPD3, SLC35A3, AHI1, CYB561A3, SEMA5A, TOX2, UGCG, MYB, ST6GALNAC4, KCTD19, TNFRSF21, GRAMD1B, AEBP1, CLCN5, SLC12A3, RIOX2, CIB2, COL24A1, SLC35F3, C12orf75, KPTN, THUMPD2, ASIP, SH3BGR, AACS, ERO1B, SLC30A5, UBE2J1, OPN3, SCARA5, NIBAN3, RUNX2, DUSP5, CCS, SERPINF1, SLC2A11, MAPKAPK2, SIDT1, SMC6, CXCR3, RSKR, CARD11, RASD1, DSN1, TLR7, SCN9A, NPHP3, FCHSD2, EGFL8, PARP10, CD2AP, RIMS3, PLXNA4, ZNF175, AR, OFD1, CEP128, MTHFD2L, MAGED4, GPM6B, KCNK17, THSD1, TMEM132B, CUX2, NIPA1, CUEDC1, KLHL13, CNP, KCNA5, RGS7, HHAT, PLCB4, SSR4, PPP1R14B, SHD, KCNK10, MOXD1, POLB, NEK8, ZDHHC4, ENTPD3, GPX7, RBMS3, PLP2, CLEC4C, APLF, MAGED1, SUPT3H, CYYR1, SEPHS1, TPM2, IRF4, FZD3, ERCC1, SLC15A4, NFATC2IP, RUBCN, PACSIN1, OGT, NUDT17, IDH3A, CCDC183, ITM2C, NOTCH4, NGLY1, PAPLN, USP24, HNRNPA1, BLNK, SRPX, ALDH5A1, VASH2, SLC33A1, MYBL2, P3H2, PPM1K, PDIA5, TP53I13, PROC, WASF1, SUZ12, TARBP1, N4BP2L1, SPMIP4, NFX1, AJAP1, VIPR2, TCF4, EFHC1, BCL11A, FAM81A, CA8, TSPAN13, ZFAT, ZNF521, KIRREL3, BSPRY, TBC1D32, CLN8, LAMP5, GALNT2, DPPA4, TASP1, SEL1L3, SDK2, LILRA4, SIVA1, DCPS, PLD4, ABI2, COBLL1, NLRP7, NUCB2, PTPRS, ADGRG5, PFKFB2, DERL3, HIGD1A, NREP, C5orf34, MYL6B, TLR9, IL18R1, SLC7A5, GAB1, OBSL1, GPLD1, DACH1, PHEX, MAGED4B, SLC37A1, SOX4, PTGDS, CYSLTR1, KTI12, TTC39A, ABHD15, TRAF4, SCAMP5, LRRC36, CFAP44, RECQL5, CRYM, ACAD11, ZDHHC17, FUBP1, IRF7, CCDC50, EPHB1, MDFIC, RAB15, CYP46A1, WNT10A, SELENOS, FLNB, CADM4, PAIP1, ZNF789, RBPMS

Column: datasheet_2.xlsx-MOUSE_fingerprints_minmax1_5x-cDC
Caption: Click here for additional data file
Genes (7): SLAMF8, TSPAN33, ADAM23, SLCO5A1, ZBTB46, ADGRA2, DNASE1L3

Column: datasheet_2.xlsx-MOUSE_fingerprints_minmax1_5x-cDC_vs_Mo_MP_MoDC
Caption: Click here for additional data file
Genes (38): MYCL, ZBTB46, TBC1D4, HMGN3, TRIM7, TRAF1, SLC4A8, RAB30, KMO, ASB2, FLT3, ADGRA2, KLRD1, SLC14A1, ADAM23, FCHSD2, ICOSLG, GALNT12, BIRC2, CCSER1, RELB, MTMR4, SLCO5A1, KIT, TSPAN33, DPP4, RGS12, KCNIP3, TMEM231, SLAMF8, VCAM1, CIITA, AP1S3, DNASE1L3, GBP4, SH3PXD2A, ADAM11, ADAM19

Column: datasheet_2.xlsx-MOUSE_fingerprints_minmax1_5x-cDC_vs_Mo_MP
Caption: Click here for additional data file
Genes (69): FCHSD2, ROGDI, ICOSLG, SPIB, MTMR4, PLEKHA5, VCAM1, CXCL16, SEMA7A, IL4I1, GPR68, KLRD1, RELB, KCNIP3, RAB30, CCL5, CIITA, FSCN1, TENT5C, CCR7, DEXI, SLC14A1, FLT3, MYCL, TRIM7, DNASE1L3, ASB2, PLXNC1, ETV3, ICAM1, BIRC2, CD74, STRIP2, HMGN3, SLCO5A1, AP1S3, TRAF1, PFKFB3, GALNT12, FRMD5, P2RY10, RAB11FIP4, KMO, CACNB3, ADAM11, IL7R, TMEM231, SLAMF7, ADAM19, GBP4, BASP1, MREG, DPP4, IL21R, JAK2, ZBTB46, SLC4A8, KIT, ADAM23, TSPAN33, TSPAN3, ANPEP, SLAMF8, CCSER1, SH3PXD2A, RGS12, TMEM123, ADGRA2, TBC1D4

Column: datasheet_2.xlsx-MOUSE_fingerprints_minmax1_5x-cDC1
Caption: Click here for additional data file
Genes (32): XCR1, WDFY4, AIF1, CLEC1A, HEPACAM2, GCLC, CXCL9, CLTRN, ITGAE, FGD2, NOTCH4, BCL2L14, STRIP2, PDIA5, FAM149A, CADM1, FNBP1, PPT1, ECE1, P3H2, TTC39A, IL12B, HTR7, CCSER1, ITPRIPL1, GCSAM, TLR3, TXNDC15, ALMS1, SNX22, FNDC7, GPR33

Column: datasheet_2.xlsx-MOUSE_fingerprints_minmax1_5x-B_cell
Caption: Click here for additional data file
Genes (108): UQCRB, CPM, PTP4A3, IGK, TTPAL, SUSD1, B3GNT5, SCD, SMCHD1, CC2D2B, PAX5, DMXL1, BTK, BANK1, ANGPTL1, BLK, CNN3, TRIM7, GDF11, SYVN1, TNFRSF13C, CD79A, BACH2, DGKD, FFAR1, TFAM, SNN, CD19, DCLK2, ARPC5L, SH3BP5, MED13, PARP1, PIKFYVE, GGA2, TRIM59, KCTD3, MAPK11, DENND5B, CD79B, AFF3, IL12A, PLEKHA2, MS4A1, RMI1, EBF1, TNFRSF13B, LMBRD1, EML4, BEND5, CD55, SERPINI1, RASGRP3, ETNK1, ZNF318, TRAF5, PIK3C2B, PHTF2, GRPEL2, CXCR5, SLC4A3, HCRTR2, IL5RA, TXNDC16, RALGPS2, SNX2, SBK1, CR2, PRKCE, PXK, SWAP70, HVCN1, BIN1, CD22, FCRL1, INTS4, FCMR, DONSON, KLHL14, ITSN2, RFTN2, FANCM, VPREB3, NUP160, ZMYM5, SNX8, CHST3, FCHSD2, CABLES2, CDKL1, BRWD1, UBLCP1, N4BP2, FOXP1, FCRL5, SNX25, POU2AF1, CACNA1I, POU2F1, PECAM1, PGAP1, ELL3, HIP1R, SRPK3, ACSF2, TEC, CCR6, SLC9A7

Column: datasheet_2.xlsx-MOUSE_fingerprints_minmax1_5x-MoDC
Caption: Click here for additional data file
Genes (412): ADSS1, PGK1, ATG10, GADD45GIP1, CHIC2, ARRB1, ARL2, BNIP3, LHFPL2, RNF128, SELENBP1, PDK2, MED25, CCDC159, BLOC1S1, FSTL1, COX6C, TMEM97, TFB1M, RPL29, SPRYD4, RCOR2, WDR48, TMEM53, NMNAT1, MRPS21, TNIP2, IQGAP3, TMED2, H4C2, PGAM1, VOPP1, PDPN, FBLIM1, PDCD1LG2, SUSD4, SNAPIN, SYCE2, LGALS3, LMAN2, POLD4, HEXIM2, PEX11B, PKP2, AHNAK2, PALLD, VAT1, TRAPPC2, WDR83, TMED4, ROPN1L, CHURC1, FBXO32, SOCS2, SLC25A43, COX8A, RRAS, EGLN1, TXN, CD200R1L, RNASEH2A, FKBP1B, SLC25A39, COPZ2, CREB5, KGD4, UCKL1, S100A1, TRAPPC6A, COQ10A, ZMIZ1, THAP4, TM2D2, RPL41, HDDC2, DCAF12, ST3GAL3, INHBA, MPC1, SCD5, OTUB1, HYI, AP4M1, MMP13, RAB1B, SUMO1, PSMF1, THOC3, LTBP3, CD274, TIMM8B, MAFB, ALKBH6, SPINK2, C1S, ELL, PGPEP1, RCBTB2, TFG, GPNMB, SCAMP5, TRAPPC2L, RNF126, STX8, MIF, MRFAP1, GYG1, LAGE3, ACP3, DHDH, TPI1, ST6GALNAC6, GDPD1, UCHL1, GPX3, SPON1, ECHDC3, BANF1, ESR1, UBE2V1, MCOLN1, ARHGAP19, CXCL14, SRA1, PHB2, FAM13A, BTBD2, ETHE1, YJU2B, GATAD1, RASSF8, GABARAP, SLC25A11, GAPDH, TEX264, FZD7, SIRT6, CIDEB, TMEM184C, SPP1, CLN6, IMP3, ENO1, GSTM2, NDUFB4, ABHD4, SNX12, SDC1, MAMDC2, EIF4B, SUMO2, DHRS1, RAB9A, ATP5F1D, NDUFS4, RCOR3, AP3S1, TSEN34, PSMB3, EIF3K, VPS26C, TREM2, DNASE2, FAU, ALDOC, LEKR1, ATP6V0C, VEGFA, ANKRD37, MRPL34, B3GNT3, COX7B, RPS27L, ALKBH7, RASGEF1A, ATP5IF1, SLC48A1, IDH3B, NPEPPS, FDX2, GALM, TUBG1, AK4, JMJD8, LDHA, MRPL43, MANBAL, CRAT, ZCRB1, SNX7, COQ5, CCDC163, TBC1D19, KDELR2, POP4, CHPT1, GATC, CDK4, PTTG1IP, COX7C, WDR19, SLC2A1, EPX, C1QTNF12, PPBP, NDUFV3, LDAF1, COMMD3, GMPPA, IGF1, HMOX2, ESD, G6PC3, USE1, BUD31, ASGR2, SERF1A, RAB40C, TNIP3, SRI, TNNC1, ADAMTSL5, CCDC6, BNIP3L, CTSA, SURF4, PSMB5, NUTF2, FUNDC1, CSF2RB, STK25, FCGR2B, ARL8B, H4C4, PDCD5, UXT, UBE2R2, DSC1, LRPAP1, ASNSD1, TSEN15, CAMTA1, PRG2, TBC1D7, PGAP2, RSU1, MDFIC, PSMB2, TICAM2, FLRT2, PGM2, PDE6D, CSTB, DCSTAMP, BCS1L, B3GALT2, SLC17A5, PAPSS2, NRBF2, DERA, TNFRSF9, CBR4, NRBP2, SLC25A1, ASB4, GRHPR, CHCHD5, GYS1, NUP58, CREG1, TRIM13, DAD1, IMPA2, LCMT1, SLC6A12, BLVRB, IFT20, SYAP1, TPRA1, CD99L2, WASHC3, SLC68A1, GNA12, MRAS, CYBA, HMOX1, TSPAN17, NDUFB9, RMND1, SRR, RGS11, STAMBP, EIF3L, PRR15, MPV17, NICN1, EIF4E2, CLPP, CCDC90B, ALDH3B1, SNX32, TPCN1, NIT1, UPRT, IDUA, CNOT9, MMP12, NDUFS7, RBBP9, RMND5B, GSTM4, VDAC1, INSL6, NOS2, TMBIM4, GTF2H2, ISCU, FAM162A, CKS2, P2RX4, MORN2, MOB1B, TMA7, SLC6A8, APPL2, AGPAT5, PNKD, CUEDC2, NSUN3, UBE2Q1, GNG12, TMEM37, DGUOK, BSG, SNRNP27, SPG21, APBB2, ZDHHC1, NDUFS8, STAC2, CXCL3, UBE2C, ADAT2, PHYHD1, ZNRD2, ERO1A, PIGQ, SPEF2, OSBPL8, CLYBL, YIPF3, TAF6, ATP5MC1, NUAK1, CMC1, EGLN3, MPHOSPH6, NPAS2, RNF181, STAB1, MR1, DESI2, ARG1, SUPT3H, NDUFV2, CCNK, PLOD1, HIF1A, APOO, COMMD10, GATD1, OXA1L, ADI1, FRRS1, LY96, TTC12, SPINT1, GSTM1, XPA, MUCL1, POLR2F, PIP4K2C, GUK1, TMEM119, ICA1, MCEE, MMP2, NUFIP1, RPL34, EPM2A, PRELID2, CCL17, HSPB6, FBXO36, CERCAM, AP3S2, RPL27, GOLPH3L, ERI2, SSU72, IDH3G, FABP5, MLH3, SHPK, PLPP3, SREK1IP1, BSCL2, RAB33A, PRUNE1, NT5DC2, SNRPB2, VPS25

Column: datasheet_2.xlsx-MOUSE_fingerprints_minmax1_5x-cMo
Caption: Click here for additional data file
Genes (19): ARHGEF37, NFXL1, RNF213, SLFN5, PLCB1, F13A1, XAF1, DHX58, STXBP6, CCR2, SESTD1, EIF2AK2, SLFN12, VCAN, TRPS1, C1GALT1C1, AP2A2, TIAM1, ATRNL1

Column: datasheet_2.xlsx-MOUSE_fingerprints_minmax1_5x-ncMo
Caption: Click here for additional data file
Genes (28): LDLRAD3, KRT80, SSTR4, HPGD, TMEM51, L1CAM, ENO3, THBD, POU2F2, GJB2, TGFBR3, SMPDL3B, ARHGEF10L, SAXO6, MYO1G, SLC5A11, CD300E, VEGFC, DUSP16, IL31RA, TMEM26, HFE, RAP1GAP2, STK10, ACE, ABI3, DNAH12, GNGT2

Column: datasheet_2.xlsx-MOUSE_fingerprints_minmax1_5x-Mo_MP_MoDC_vs_cDC
Caption: Click here for additional data file
Genes (82): ABCD2, LRRC8D, PLD1, F10, NLN, GRINA, NFIL3, PGD, SQOR, HGSNAT, PLEKHG1, HACD4, PDLIM1, LAMP2, ARHGEF3, MPP1, CDS2, DUSP3, HGF, GSTM3, ABCC5, CTSD, DGKG, TOM1, PILRA, TMEM38B, PLOD3, GSTM1, MOCS1, WLS, ALDOA, LGMN, FGD4, PYGL, XBP1, MSRB1, CCDC125, FXYD5, GDA, PAG1, ASPH, PRDX5, RHOQ, HIP1, TMEM50A, ATG7, SH3BP5, FRY, AGPAT2, GZF1, BMX, DOK3, TCN2, DGKA, DRAM2, SMPDL3B, SLC16A10, MGST1, ZSWIM6, SMPDL3A, FCGR1A, LRP1, CEBPB, RAB31, ATP6AP1, LRRC8B, TSPAN14, C5AR1, NKIRAS2, IRAK3, TNFRSF21, CTSB, NRP1, TLR4, FNDC3B, CLEC4E, SELENOP, P4HA1, ALDH3B1, TNFRSF1A, MEGF9, KLF10

Column: datasheet_2.xlsx-MOUSE_fingerprints_minmax1_5x-Mo_MP_vs_cDC
Caption: Click here for additional data file
Genes (89): HACD4, ZSWIM6, CTSD, PLOD3, LRP1, NKIRAS2, PGD, ATG7, DRAM2, LRRC8D, F10, AGPAT2, GSTM1, NRP1, MOCS1, RAB31, CDS2, THBD, PDLIM1, SLC16A10, TSPAN14, GRINA, NFIL3, CEBPB, HGF, LAMP2, PLD1, CLEC4E, LGMN, LDLR, ALDH3B1, ABCD2, ABCC5, GDA, GSTM3, TPPP3, LRRC8B, MPP1, MEGF9, ARHGEF3, KLF10, TOM1, CTSB, FRY, MSRB1, WLS, PROS1, CYBB, TMEM38B, FXYD5, FNDC3B, TNFRSF21, C5AR1, TNFRSF1A, SELENOP, PLEKHG1, TLR4, CCDC125, HIP1, GSR, IRAK3, TMEM50A, PAG1, PYGL, TCN2, PILRA, DGKA, GZF1, BMX, SH3BP5, DOK3, FCGR1A, RHOQ, ATP6AP1, DGKG, SQOR, FGD4, GRK5, XBP1, ASPH, MGST1, HGSNAT, SMPDL3B, PRDX5, ALDOA, P4HA1, DUSP3, NLN, SMPDL3A

Column: datasheet_2.xlsx-MOUSE_fingerprints_minmax1_5x-pDC
Caption: Click here for additional data file
Genes (117): PTAR1, SCRN1, DUSP9, PPM1E, CDS1, GCOM1, PAQR5, KLHL42, SRL, NOTCH3, KDM1B, TMEM163, SRGAP3, LAG3, TMEM229B, SLC35E2B, OBSCN, BST2, EPHB2, KLK1, DLL4, IPO9, SEMA4B, FOXRED2, SNX29, GNE, GRIA3, CALCOCO1, ADAM11, HMGN3, SLC25A12, VEGFD, CXXC5, GRM8, TOM1, CCR9, MAN2A2, IFI44, ATP13A2, HAVCR1, UPB1, LEFTY1, SLC39A14, ARHGEF6, SLC49A4, PACSIN1, PTPRS, AP1M2, RABGAP1L, ABCA5, CARMIL1, PLXDC1, CLCN5, TXNDC5, COX6A2, LIFR, ANGPTL7, CACNA1E, PNCK, SLCO4A1, PDZD4, SLC29A3, FGGY, B3GALNT1, STOML1, PGLS, BCR, SPNS3, MCTP2, GPR52, LY6S, PHLPP2, DNTT, ZDHHC14, FADS2, RHOBTB2, SLA2, LAIR1, LYNX1, NUCB2, ZC3H12C, RPGRIP1, RUNX2, SLC41A2, RAB33B, RPS6KA1, ATP2A1, RGP1, HMGCS2, GPR162, CDH5, SERINC5, TEX2, ZDHHC13, ATP1B1, TUBGCP5, PIR, CD300C, SGCB, RNF122, TMEM221, HS3ST1, PTPRF, RTL6, PPIF, ARHGAP32, RBM15B, PGAM2, ZC3H12B, MVB12A, TCF4, CHDH, KDR, PLEKHM3, JADE1, LRP8, CLEC4G

Column: fimmu-06-00299.nxml--Unnamed_0
Caption: case of birds and reptiles, it remains unknown whether they have pDC, cDC1, and cDC**2**  Search for the existence of orthologs in reptile/birds, fishes, and agnathans for selected genes of the conserved mononuclear phagocyte subset signaturesCell subset gene signaturescDC vs. Mo/MP (MHC-related molecules)HLA-DMHLA-DOCD74CIITAcDC vs. Mo/MPRFX5BCL11AMoMP vs. cDCC5AR1SOD2APOETLR4cDC1FLT3cDC vs. pDCARHGAP22CLEC7AB cellsPAX5CD19pDCTSPAN13cDC2 vs. (cDC1 and pDC)CSF1RSIRPATREM1CLEC4ACLEC6AMore or less cDC1-specificCLNK
Genes (20): CD19, RFX5, FLT3, TREM1, CSF1R, PAX5, TSPAN13, TLR4, CLEC6A, BCL11A, SOD2, CLEC7A, CD74, SIRPA, ARHGAP22, CLEC4A, CLNK, C5AR1, CIITA, APOE

Column: datasheet_3.xlsx-B-human_symbol
Caption: Click here for additional data file
Genes (23): BACH2, SWAP70, RAD17, MEF2C, TRAF5, BLK, CD22, SP140, MS4A1, STRBP, CD79B, VPREB3, DMXL1, MBD4, CD19, FCRL1, PAX5, CR2, PLEKHA2, EBF1, AFF3, ELL3, RFX5

Column: datasheet_3.xlsx-cDC_vs_MoMP-human_symbol
Caption: Click here for additional data file
Genes (20): PLEKHA5, HLA-DMB, APOBEC3H, MSI2, FAM149A, PDXP, SPINT2, AFF3, CD74, HLA-DOB, BCL11A, HLA-DRA, AP1S3, HLA-DOA, FLT3, NAV1, BCAT2, CD5, UVRAG, RFX5

Column: datasheet_3.xlsx-cDC_vs_pDC-human_symbol
Caption: Click here for additional data file
Genes (125): TBX3, DHRS3, NAB2, RABGGTA, SNX21, PLEKHO1, ID2, SIPA1L3, DENND4A, CXCL9, CTBP2, ZNF524, DNAJA4, AIF1, YWHAH, PKM, SNX8, DENND5A, WDR41, HLA-DMB, RGS12, CHSY1, MEA1, HLA-DQB2, FAM114A1, MYOF, EHF, SPRED1, IER2, RIN3, MTUS1, VASP, RELB, ATXN1, F11R, TDRD7, JAK2, KIF14, WDFY3, SNX14, AHR, RAB32, SH3BP1, LOXL3, BATF3, LRRC8C, SLC7A10, GMIP, SPI1, CD74, RAC1, CXCL16, IL1B, METRNL, COTL1, ARHGAP22, NR4A1, DOK1, PTPN12, NHSL1, IL4I1, BASP1, HFE, CBFB, KANK1, SYNJ1, ADAM8, NAV1, SERPINB1, ASB2, TLR2, EGR1, PIK3CB, DGKH, LRRK2, TPM4, REL, ACTR3, ITGA5, ICAM1, KLF3, EFHD2, U2SURP, ARRB1, LGALS3, PLEKHO2, DOCK7, LPCAT2, IFNGR2, CD63, MARCKS, NCOR2, ANPEP, FGF17, EPSTI1, MAST2, LYZ, SAMHD1, ANXA5, TPCN1, RTN1, RALB, HLA-DRA, RGS4, ARHGAP26, SULT1A1, MYO1D, FGL2, LFNG, GCA, JUNB, HAVCR2, CYRIB, BCL6, SNX10, ATP2B1, PAK1, IFNGR1, IFI30, CLEC7A, MRC2, SH3BGRL, TMSB4X, RNF144B, ETV3

Column: datasheet_3.xlsx-moDC-human_symbol
Caption: Click here for additional data file
Genes (24): ALDOA, SIGMAR1, UBA3, RNF181, IKBIP, CCL17, CD200R1, CHCHD7, NDUFV2, NOS2, FCGR2B, TSKU, PTGR1, PDCD1LG2, TPI1, VEGFA, TUBA1A, RAB34, FAM162A, BHLHE40, CARM1, LDAF1, SLC48A1, AUH

Column: datasheet_3.xlsx-moDC_vs_MoMP-human_symbol
Caption: Click here for additional data file
Genes (102): ETHE1, FCGR2B, NARF, CISH, NDUFV2, RAB33A, CSNK2B, LDAF1, HRH1, NAE1, OLFM4, APOO, CCL17, RAB34, S1PR3, DGUOK, EGLN3, CHN2, POLR1D, NOS2, DYNLT2B, ERCC6, DCTPP1, PYM1, SLAMF1, SIGMAR1, CHCHD7, CENPW, SNRNP27, HAUS4, CGREF1, NAGS, DHRS11, RNF181, RASSF7, LMF2, SLC48A1, DNLZ, BHLHE40, RAB7A, NOSTRIN, DVL2, PIGU, NSL1, PDCD1LG2, TSKU, GOLGA8B, DGKA, RETREG2, PTGR1, IKBIP, GATC, SLC2A1, CLEC10A, ADAMTSL4, RMND1, UBA3, PDE6D, PRNP, ALDOA, CD200R1, VEGFA, TPI1, AVPI1, IFT46, CPTP, IL1R2, OST4, MRPL4, ZEB1, ESYT1, MT1A, PLAU, SLC45A4, GOLGA8A, ZNF219, SPATA24, TUBA1A, PBX2, SLC27A3, ICOSLG, ERI2, AUH, MORN4, CCNG2, AKIP1, PI4K2A, KCNK6, ANKRD37, CARM1, JKAMP, CD209, ZNF747, FAM162A, ROGDI, GAS6, PPA2, VDR, FAM13A, CD1B, EEPD1, PALLD

Column: datasheet_3.xlsx-MoMP_moDC_vs_DCs-human_symbol
Caption: Click here for additional data file
Genes (7): CD68, FTL, DOK3, CEBPB, CCDC93, C5AR1, TLR8

Column: datasheet_3.xlsx-MoMP_vs_cDC-human_symbol
Caption: Click here for additional data file
Genes (25): TLR8, SNX27, CCPG1, OSTM1, DUSP6, SOD2, IPMK, RHOQ, CYBB, CCDC93, CD68, RBMS1, CTSD, CTSB, LAMP2, FNDC3B, C5AR1, CEBPB, GLUL, HERC5, DPYD, FTL, KIF1B, TLR4, DOK3

Column: datasheet_3.xlsx-MoMP_vs_moDC-human_symbol
Caption: Click here for additional data file
Genes (74): CDK13, ATPSCKMT, PBRM1, ZNF830, SFPQ, LIMCH1, CELF2, PRRC2B, SCAF11, HNRNPH1, PWWP2A, PIAS2, HNRNPH2, CFLAR, PDZK1, NADK, ISY1, USP31, TPPP3, HNRNPUL2, TRA2A, NFKB1, IP6K1, KDM4C, PPFIA1, HNRNPU, RALGAPB, FOXN3, ERVW-1, RAD51B, C9, LAMB1, NUP210L, HNRNPK, SHISA2, SHISAL2B, SKAP2, AKAP13, MAP3K5, VPS13D, HNRNPD, ZNF407, WDR33, VPS13C, PPP4R3A, MAP7D1, LRRC8D, SNRNP35, NAA30, ZBED5, ITPR1, ACTR3, NLRC5, KAT6A, TGS1, HNRNPA1, TBC1D8B, PRKCH, MOGS, NSD1, STAG2, RSRC2, LUC7L3, SLC16A4, METTL3, PAIP1, SLC38A10, ALMS1, REV1, TMEM164, CHM, ARFGEF1, MDN1, UBE2D2

Column: datasheet_3.xlsx-pDC-human_symbol
Caption: Click here for additional data file
Genes (6): INPP4A, TSPAN13, LRP8, RUNX2, SLC30A5, GPM6B

Column: datasheet_3.xlsx-pDC_vs_cDC-human_symbol
Caption: Click here for additional data file
Genes (188): RDH11, IFNAR1, UBE2H, TPRG1L, TMEM63A, SLC38A6, MTMR9, TNRC6B, OSTM1, FNDC3A, SLC25A36, UEVLD, GORASP2, SUSD1, TRAM1, SYK, TMED10, LMAN2, SPCS3, SAP30BP, COPA, TAF1A, AHI1, DAD1, STAMBPL1, CBX4, BTRC, FASTK, INPP4A, STT3B, TAF9B, PAG1, ELMOD3, CNTRL, FKBP2, FAM3C, PRMT7, CD164, YPEL3, INTS7, SERPINI1, TOE1, SIT1, TSPAN13, BCL7A, PIK3AP1, ARHGAP12, LPGAT1, PPM1A, TM9SF1, HBS1L, COMMD6, RAPGEF2, SNX9, GRAP, DMTF1, HIVEP1, RUNX2, PYCR2, MYB, GPAM, ZMYND11, RNF144A, SGCB, PRIMPOL, CD4, SURF4, ATOSA, REXO2, KIF13B, MGAT4A, NUCB2, VPS13A, AGBL3, MCOLN2, ZNF521, IQCB1, TCF4, GANAB, RAB28, SLC38A1, CYB561A3, SLC30A5, BET1, ATP2A3, SSR3, RUBCN, QDPR, TMED3, ATF2, TMEM138, IRF7, UBR2, ANKIB1, ATG5, SRPRB, CSTF1, SPART, CNP, IMPACT, RABAC1, SAP130, SCYL3, UGCG, CENPU, ELOF1, PTPRS, EXOC7, CARD11, FKBP8, SLC7A5, PPP6R3, NSUN3, RHBDD1, SNX5, DERL1, STOML1, RALGPS1, RHOH, CREB3L2, PEX5, SPCS2, PTAR1, PABIR2, PARN, TMCO1, TCTA, SLC39A7, SEMA4D, TM7SF3, SEC61A1, ZXDC, ANKRD28, SCAND1, DCAF7, HM13, SCAMP2, CDC42SE2, USP24, PTPRCAP, LRP8, RAB11FIP2, ZFAND4, CIRBP, PLPP5, RASGRP2, CYBB, ST6GALNAC4, SEC24C, CTCF, PGM3, DDOST, RIPOR2, COPE, GPM6B, SCAMP3, ELMOD2, SPATA13, MCOLN1, ZDHHC14, CARS2, OGT, MEF2C, SSR2, RHBDF2, NRP1, COBLL1, POLD1, AFF3, IFT52, MON2, IFI27L1, PAIP1, BLNK, TARBP1, BTD, TUBGCP6, POC1B, SELENOP, SLC44A2, MME, FANCD2, CDS2, ATG4D, EIF2AK3, MSI2, CD79B, CANX

Column: datasheet_3.xlsx-cDC1-human_symbol
Caption: Click here for additional data file
Genes (7): CADM1, SNX22, WDFY4, FNBP1, XCR1, GCSAM, FLT3

Column: datasheet_3.xlsx-cDC2_vs_pDC_cDC1-human_symbol
Caption: Click here for additional data file
Genes (78): LILRA6, TREM1, SLC16A3, LRP1, DOCK4, KSR1, CD300A, CDKN2B, IGSF6, DAGLB, PHF21A, SIGLEC8, CD1E, PILRA, WDR45B, EPB41L3, OAS2, STK10, ADGRE1, GK3, SIGLEC9, CD300LF, RNASE2, IL1B, HSPA6, GBP4, MS4A8, NCF2, FCER1A, IL1R2, TICAM2, DHRS3, CLEC6A, SRSF5, RIGI, MAFB, TLR8, SIGLEC7, PTGER3, REL, STK24, GAPDH, GNGT2, NFAM1, DPP10, CLEC4A, CD209, MX2, CSF1R, CD300LB, TNFRSF1B, SIRPA, CEBPD, NRROS, S100A4, SLFN12, CD1B, KAT8, ITGAM, RIN2, IFITM2, FHL3, LILRB2, DENND1A, TRPS1, LST1, SP2, PLEC, CSF3R, FAM111A, IFI30, SIGLEC5, LILRA3, LIMD2, GRK3, S100A12, LILRB1, ADAP1

Column: datasheet_3.xlsx-cDC1_vs_pDC_cDC2-human_symbol
Caption: Click here for additional data file
Genes (34): DENND1B, GRAMD2A, CALM1, HEPACAM2, ATP5IF1, PLEKHO2, ST3GAL5, SNX22, WDR91, SHTN1, PPT1, FLT3, G3BP2, PI4K2A, PLEKHA5, MYO9A, TRIO, WDFY4, RALB, FNBP1, CADM1, BCL6, CLEC1A, XCR1, PDLIM7, FAM114A1, FGD6, GCSAM, PLPP1, PPA1, RAB32, ATXN1, LRRC1, PKP4

Column: datasheet_3.xlsx-c_mono_vs_nc_mono-human_symbol
Caption: Click here for additional data file
Genes (122): PRKAR1A, ST8SIA4, ARL8B, NISCH, B4GALT1, GBE1, SLC25A44, CETN2, F13A1, CD84, SHB, TPCN1, SCRN3, F5, PRUNE1, FBXO9, LEO1, RMI1, PUM2, KEAP1, SCYL1, PAM, TREML2, LACTB, TRIP11, WDTC1, COPB2, PYGL, ENTPD7, LYZ, RAB3D, EIF2AK2, SEC22C, ATP6V1A, UMPS, CYP27A1, TBC1D2, MGA, XBP1, ZMYM4, NUCB2, SDCBP, PLCB1, SLC16A7, TEX2, NHLRC2, VAPB, RARS1, AUH, CCR1, PARP8, HMGB2, TM6SF1, CSF3R, MINDY1, RABGAP1L, SLC39A9, AOAH, GNA12, PSTPIP1, EXOC5, ALOX5AP, RNF130, ATP6V1C1, DDI2, CD164, MBD5, MBIP, LMNB1, PDE2A, IL1RN, PON2, ABHD5, ALDH2, VPS37B, ECE1, ENSA, ATP6V1B2, TMEM161B, NPC1, LCN2, CLTA, UXS1, SELL, EEIG2, PREPL, GYS1, SENP5, LMAN1, DCLRE1A, TSHZ1, AGTPBP1, FBXL5, RAB27A, TGM1, AACS, SERPINB1, NSF, ANXA1, FN1, PSMA1, TMEM71, EIF2AK3, MPP1, PXK, NKRF, SLC35B3, GNPAT, S100A8, RPGR, DNAJC10, GSN, PNPLA8, RHOT1, UBE4A, USP10, ERP29, IL1R2, SIGLEC1, EHD4, PGD, ITM2B

Column: datasheet_3.xlsx-nc_mono_vs_c_mono-human_symbol
Caption: Click here for additional data file
Genes (75): SERPINA1, CSF1R, DDIT4, SIRT5, BGLAP, CAPZB, NPAS2, RAD52, GLMN, TCF7L2, ACOT9, TBC1D8, RWDD3, PITPNM1, PGR, NCOR2, KCNMA1, DDB2, ST3GAL1, RHOF, U2AF1L4, DLGAP4, CD4, CBX4, ACAT2, HEY1, GNPNAT1, UNG, ANKRD42, BDKRB2, CYP2R1, MUTYH, IL17A, RSAD1, ACE, PMF1, PLEKHH1, GABBR1, IL12RB1, SH2D3C, IL2RG, POLR3H, PDCD4, MYOD1, MPZL1, RFC5, LUZP1, ST3GAL5, ASB2, GRHPR, FBP1, WDR76, MAFF, KNDC1, KCTD11, SMS, DCBLD1, PCK1, PMVK, CDH24, SECISBP2, CD83, CHD5, JPT1, GPT, SLC37A1, APOA2, NUB1, NFKBIA, GRK3, GNE, LMX1B, TNNC1, NCAPH2, RAB25
